Paper: PMC8445713
Source: Rummagene, which extracts columns of genes from supplementary tables. Genes are given as human symbols even where the study used another organism, and not in the table's order.

Column: ECAM2021-1025053.nxml--Gene
Caption: clinical manifestation in DN, was investigated on the Nephroseq v5 (Supplementary Figure S2 and **Table 3**)  Pearson's correlations between GFR and TSN-related DN-DEGsMMP7ADH1BMOXD1CCL5AKR1B10LCKALOX5IRF8VEGFAGADD45BCLDN5ALBBMP2GJA1CTGFHPGDF3SNCAPLATGPRC5AIGF1LPL
Genes (23): ADH1B, AKR1B10, ALB, ALOX5, BMP2, CCL5, CCN2, CLDN5, F3, GADD45B, GJA1, GPRC5A, HPGD, IGF1, IRF8, LCK, LPL, LYZ, MMP7, MOXD1, PLAT, SNCA, VEGFA

Column: ECAM2021-1025053.nxml--Target
Genes (22): ADH1B, AKR1B10, ALB, ALOX5, BMP2, CCL5, CCN2, CLDN5, F3, GADD45B, GJA1, GPRC5A, HPGD, IGF1, IRF8, LCK, LPL, MMP7, MOXD1, PLAT, SNCA, VEGFA
